Paper: PMC7769821
Source: Rummagene, which extracts columns of genes from supplementary tables. Genes are given as human symbols even where the study used another organism, and not in the table's order.

Column: fimmu-11-587443.nxml--Gene_Symbol
Caption: exclusion criteria, we identified 48 genes and 54 proteins associated with VKH disease ( **Table 1**)  The genes selected from eligible articles associated with VKH diseaseDRB1C3FCRL3PDCD1/PD1IL23RHLA-DRAHLA-DRB5ADOZNF365EGR2SUMO4CYP2R1KIR 3DS1KIR 2DS1KIR 2DS5KIR 3DL1KIR BaKIRJAK1JAK2STAT3MIR146AETS1CFHKIAA1109IL27TGFBR3CD40TLR9NLRP1CLEC16APTPN22IFN-γ/IFN GammaBACH2C1orf141CTLA4UBLCP1IL12BC2CFBCFIIL17FIL12RB2MCP-1/CCL2CCR6FGFR1OPTNFAIP3TRAF5IL25HLA-DRB4IGHDTGFBR2PSIP1HLA-BUACAPAPSS2CXCL10CD4HLA-DPB1TNFSF13CD3EGPBAR1HLA-DRB1BCL2A1CXCL9LEPAGERFASIL35TYRIL23AHLA-DQA1ARMC9IL9C4BIL21IL6C3AR1IL2RACCL8DAB2KIR2DS3SPP1NOD1IL37HLA-DQB1FOXP3IL7IRAK1HLA-AIL4MIFTLR3KIR2DS2VEGFAESDCXCL1FCGBPPAX3CXCL13IL15IL1B
Genes (89): CXCL13, CYP2R1, HLA-DPB1, UBLCP1, PSIP1, CXCL1, FAS, CLEC16A, EGR2, C2, TLR3, CD4, CFI, STAT3, IL25, IL37, CFB, PTPN22, BACH2, PAX3, TGFBR2, IL1B, CXCL9, LEP, HLA-DRB4, HLA-DQB1, C4B, CCL8, CFH, GPBAR1, HLA-A, ETS1, HLA-B, ARMC9, SPP1, KIR2DS2, UACA, JAK2, IL15, C1orf141, KIR2DS3, C3AR1, IL12B, CXCL10, PAPSS2, HLA-DQA1, IL23R, AGER, VEGFA, NOD1, IL4, TLR9, TNFAIP3, CCR6, MIF, JAK1, FOXP3, IRAK1, IL2RA, ZNF365, HLA-DRB5, IL7, FCRL3, HLA-DRA, CEP43, ADO, TNFSF13, TYR, NLRP1, BCL2A1, IL6, HLA-DRB1, IL12RB2, IL17F, FCGBP, TRAF5, ESD, IL27, IL23A, CD3E, CD40, BLTP1, IL9, TGFBR3, SUMO4, DAB2, C3, IL21, CTLA4
